Paper: PMC10791582
Gene lists read by software from the paper's tables and supplementary files (Rummagene). Names were converted to human gene symbols, whatever the organism studied; row order is not kept.

Column: 41556_2023_1317_MOESM4_ESM.xlsx-Fig_1c-Gene
Genes (36): MCM3 MCM6 CHAT PAX6 NKX2-5 MYBL2 ELAVL3 MCM5 POU5F1 FOXH1 SOX1 MYH6 E2F1 DNMT3B FOXM1 MAP2 TNNT2 SYP ACTN2 SLC5A7 CUX2 MYH7 MYL4 MAPT PLK1 HES5 PRDM14 NES NCAM1 TTN TUBB3 CCNB1 MCM4 NANOG BUB1 FOXD3
